Paper: PMC12365545
Gene lists read by software from the paper's tables and supplementary files (Rummagene). Names were converted to human gene symbols, whatever the organism studied; row order is not kept.

Column: CAC2-45-990-s001.docx-8-Protein_name
Genes (180): TGFBI, SDHB, AGR2, VCAN, NID2, OBP2B, AK1, PDIA2, SRC, WASF3, CD40LG, GSTP1, CD84, PRC1, ANGPT1, NME1, DKK1, PALM2AKAP2, MUC13, HBEGF, SMC3, GP1BB, ALDH5A1, PRKAG3, LAT2, GP5, ENPP6, ARSB, GPR101, CLEC1B, LSM8, FXYD5, TET2, PRND, CD177, PIGR, S100P, CTSB, BDNF, ANXA3, COL9A2, ITIH5, PDZK1, IL1R1, MANF, PLXNB3, NDUFA5, SOX9, CLC, IDO1, VEGFC, GNGT1, SCGB2A2, CEACAM20, CR2, AKR1B10, CBLN1, PLCB1, CXCL13, KLKB1, YES1, PDGFB, PPBP, IFNL2, VSIR, MMP7, CA9, SCIN, CCL22, CCN2, SAT1, RNF31, NDUFS6, ARHGAP30, TSPAN8, TSPAN1, IL4R, CA5A, GP6, LY9, TNFRSF10B, NFASC, PRKG1, VPS28, NDST1, PTPRM, GAL, FOLH1, PRSS8, HK2, GFER, IL1B, ALDH2, THBS2, FKBP14, BIN2, CCL4, ACTN2, UPB1, PAPPA, GHRHR, ERVV-1, HAO1, CXCL10, FYB1, PECAM1, SUMF2, LAMB1, GPRC5C, MPIG6B, BLNK, HAVCR1, CDH5, ANXA11, KIAA2013, PDGFA, EPS8L2, CD69, CCDC134, HMGCL, IL31, DOK1, AKAP12, SELP, COPE, CLEC4M, SIAE, GP1BA, APP, TMEM106A, NPPB, TNFSF11, CDH15, IL18R1, PDIA5, PHACTR2, ATP1B2, SKAP2, GGT1, ANGPTL3, SLC1A4, CXADR, LRP2BP, EGF, C1RL, CD86, ATP5PO, SEMA4D, LONP1, TSPAN15, CTSV, MTUS1, LILRA3, PDCD1LG2, PEAR1, ECHDC3, DAAM1, KRT14, SSBP1, PLXNA4, ESAM, CCDC50, HLA-A, SH3BGRL2, CCL8, ANKRA2, H2AP, DHODH, MMUT, SUSD1, ACE2, SLC4A1, AGER, INSR, HMOX2, TNFSF12, VAMP5, MTHFSD, IL25, ENPP2

Column: CAC2-45-990-s001.docx-9-Gene_name; CAC2-45-990-s001.docx-9-Protein_name_abbreviated
Genes (15): SH3BGRL2, CCDC50, PRC1, SMC3, ENPP2, ACTN2, GAL, PAPPA, WASF3, VCAN, CEACAM20, PLCB1, PRKAG3, TSPAN1, MMP7

Column: CAC2-45-990-s001.docx-12-Gene_name
Genes (38): ZFHX3, FLT4, NOTCH1, RB1, ARID1A, APC, KDR, LRP1B, ARID1B, FAT1, TP53, NOTCH2, GNAQ, DMD, RUNX1T1, REL, PTEN, KMT2C, SPTA1, COL5A1, KMT2D, PIK3CG, AR, PRKDC, MST1, NOTCH3, PTPRD, DNMT1, NF1, CREBBP, HLA-B, EPHA5, TP73, GRIN2A, ERBB4, PIK3C2G, PREX2, ROS1
